Source: Rummagene, which extracts columns of genes from supplementary tables. Genes are given as human symbols even where the study used another organism, and not in the table's order.

Genes (5): SENP7, BIN1, EPAS1, SDC2, CNR1
Column: 13098_2025_Article_1710.nxml-Table_4-Target

Paper: PMC12039192
